Paper: PMC8072961
Source: Rummagene, which extracts columns of genes from supplementary tables. Genes are given as human symbols even where the study used another organism, and not in the table's order.

Column: cells-10-00921.nxml--ENSEMBL_ID
Caption: in ff-FGR placentas indicated one lncRNA (ACTA2-AS1) that was significantly correlated with five DEGs (**Table 5**)  Trans-relations between lncRNAs and differentially expressed genes in ff-FGR samplesACTC1PDLIM3SGCDSULF1ALDH1B1
Genes (9): TMEM130, THBS2, MYH3, PPFIA2, PDLIM3, ACTC1, SGCD, ALDH1B1, SULF1
